Paper: PMC8050300
Source: Rummagene, which extracts columns of genes from supplementary tables. Genes are given as human symbols even where the study used another organism, and not in the table's order.

Column: 41419_2021_3681_MOESM1_ESM.docx-0-Gene_Symbol
Caption: that S-nitrosylation modification plays a critical role in regulating glycolysis (Fig. 1b and Table **S1**)  Supplemental information
Genes (9): ALDOA GAPDH HK1 LDHA LDHB PFKM PFKP PKM TPI1
